Gene lists read by software from the paper's tables and supplementary files (Rummagene). Names were converted to human gene symbols, whatever the organism studied; row order is not kept.

Genes (682): ABCA4, ABCF3, ABHD10, ABTB3, ACOX2, ACTN3, ACVRL1, ADAMTS4, ADGRA1, ADGRA2, ADGRB2, ADGRL4, AEBP1, AHNAK, AHRR, AIRE, ALDH7A1, ALLC, ALOX12, ALOX5, ALX3, ALX4, AMDHD1, AMOTL1, ANGPTL5, ANKDD1A, ANKFN1, ANKRD39, ANKRD44, AOPEP, APBB1IP, APCDD1, APOB, ARG2, ARHGAP18, ARHGAP21, ARHGAP22, ARHGAP23, ARHGEF10L, ARHGEF15, ARHGEF17, ARHGEF19, ARHGEF26, ARHGEF3, ARL4C, AS3MT, ASAP1, ASPHD2, ASPSCR1, B3GNT7, B4GALT3, BAHCC1, BAIAP2L2, BCAS1, BCAT1, BCL9L, BEGAIN, BHLHE41, BHMT, BICRA, BIK, BIN3, BIRC2, BMPR1A, BMPR1B, BMPR2, BRF1, BST2, BTBD17, BTBD19, BTG2, C10orf90, C1QL4, C1orf21, CA4, CABCOCO1, CABP4, CACHD1, CACNA2D1, CACNB3, CAMTA1, CAPG, CARD10, CASTOR2, CASZ1, CBFA2T3, CCDC127, CCDC8, CCDC85A, CCDC88C, CCDC92, CCDC9B, CCN1, CCZ1B, CD164L2, CD38, CD3E, CD6, CD81, CDC42EP1, CDC42EP4, CDH1, CDH23, CDK2AP1, CDK5RAP3, CDR2L, CDX1, CDYL, CEP112, CFAP221, CFAP45, CFAP92, CGNL1, CHCHD6, CHCT1, CHD6, CHD8, CHRD, CHRM1, CHRND, CHST2, CLDN9, CLEC11A, CLMB, CLYBL, CMYA5, CNTNAP1, COG1, COL18A1, COL23A1, COL24A1, COL9A2, CPA2, CPE, CPEB1, CPEB3, CPLANE1, CPXM1, CR1L, CREB5, CRIM1, CRYL1, CUL1, CUL9, CX3CL1, CXXC5, CYGB, CYP1B1, CYP26B1, CYP7B1, CYS1, DAB1, DAB2IP, DAGLA, DCHS1, DDAH1, DENND2B, DES, DGKZ, DHX58, DIP2C, DIXDC1, DLEU7, DMC1, DMTN, DNAH1, DNAJC15, DNALI1, DPF3, DPM2, DPY19L1, DPYSL3, DPYSL5, DRD4, DUSP14, DUSP5, EBF1, EBF2, EBF3, ECEL1, ECHDC2, ECRG4, EEFSEC, EFEMP2, EFNB2, EIPR1, ELFN1, ELL3, EMILIN1, ENOX1, EPHA2, EPHA8, EPHX1, ERF, ESRP2, ETS1, EVX1, EXOC2, EXOSC2, EXT1, F12, FAAP20, FAIM2, FAM110D, FAM163A, FAM169A, FAM171B, FAM187B, FAM20B, FARP1, FARS2, FAT2, FBLIM1, FBXO17, FBXO27, FEZ1, FGF18, FGF2, FGF20, FGF6, FHAD1, FLRT2, FLT1, FLVCR2, FMNL2, FMO2, FNDC5, FNIP2, FOXF2, FOXH1, FOXJ1, FOXK1, FOXL1, FOXN3, FSTL1, FSTL3, GALNT2, GALNT6, GDF11, GDF2, GLI2, GLI3, GLIS1, GMDS, GNA11, GNG12, GNG7, GNPDA1, GP9, GPR20, GPRC5A, GPRIN2, GRB14, GRHL2, GRIN2D, GRK5, GSTA4, GSTP1, GUCY2D, GYG1, H1-0, H1-1, HAAO, HAPLN1, HAPSTR1, HCN1, HEG1, HEY2, HHIP, HIP1, HLA-DPB1, HLCS, HOXA10, HOXA2, HOXA4, HOXB2, HOXB3, HOXB7, HOXB8, HOXC4, HOXD11, HRC, HS3ST1, HS3ST3B1, HS6ST1, HSPB6, ICE1, ID3, ID4, IFFO2, IGDCC3, IGF1R, IGFBP2, IGFBP4, IGFBP7, IKZF1, IL36R, INPP5A, IQCK, IQSEC1, ITGAE, ITGB3, ITPKA, ITPKC, JAM3, JMJD1C, JSRP1, KCNA3, KCNAB3, KCNN1, KCTD12, KDM5B, KHDRBS3, KIAA1614, KIF12, KIF26B, KIF3C, KIF5C, KLF11, KLF15, KLF5, KLHDC7B, KLHL21, KRT8, KRT81, KRT86, LAMB2, LAPTM4B, LARGE2, LDLRAD3, LEFTY1, LEFTY2, LFNG, LGI1, LIN9, LMO4, LMO7, LMX1B, LNX1, LOC728743, LOXL2, LOXL3, LPGAT1, LPIN3, LPP, LRIG1, LRMDA, LRRFIP1, LRRK1, LRRN4, LRRN4CL, LYSMD4, MACF1, MACROD1, MAML3, MAN1C1, MAN2A2, MAP3K9, MAPRE2, MBLAC1, MCOLN3, MDFI, ME1, MEGF6, METAP1D, METTL24, MFSD2B, MGAT5, MGMT, MLNR, MMP15, MMS19, MOSMO, MPI, MPPED2, MRC2, MROH6, MRPL23, MRPL58, MRTFB, MSX1, MT2A, MTA3, MTSS1, MXD4, MYOM2, MYT1L, NARS1, NAV1, NEK4, NELFB, NES, NFAM1, NFIL3, NFIX, NFYB, NHLH1, NHSL1, NHSL3, NID1, NINJ2, NKD1, NLGN2, NPM2, NR2F6, NR5A1, NRL, NSUN7, NT5C3B, NTF3, NTM, NTN1, NTNG2, NUB1, NUDT14, NYAP1, OCLN, OLFML2B, OR6S1, ORMDL3, OSR1, OTOS, PADI4, PAQR5, PDE6D, PDE7B, PDGFRA, PDS5B, PDXK, PEAR1, PEBP4, PER2, PEX14, PFKFB3, PFN3, PGAP3, PGF, PHACTR1, PHGDH, PIEZO1, PIEZO2, PIK3CD, PKD2L1, PKHD1L1, PKNOX2, PLA2G3, PLBD1, PLCL2, PLEKHA2, PLEKHA6, PLEKHA7, PLEKHG5, PLLP, PLXNA1, PLXNA4, PLXNB2, PMAIP1, POFUT3, POMGNT2, PON1, POU5F1, PPM1B, PPM1L, PPP1R13B, PPP1R14A, PPP1R16B, PPP2R5A, PPY, PRDM8, PRICKLE1, PRKCH, PRPH2, PRRT1, PRSS36, PRTG, PRXL2A, PSKH2, PTGDS, PTGR3, PTMS, PTP4A1, PTPN21, PTPN7, PURA, QTGAL, R3HDM4, RAB11FIP2, RAB3B, RADIL, RAI1, RARRES2, RASA3, RASD1, RASGEF1A, RASL11B, RBBP8NL, RBPMS2, RCC2, RCL1, RCN1, RCN3, RCSD1, RFX8, RGS10, RIN3, RIPOR1, RNF112, ROR2, RP1L1, RPH3AL, RPL22, RRM2, RSAD2, RTKN, RUNX1, RXRA, RYBP, S100A3, SACK1B, SALL4, SAXO1, SCAND3, SCHIP1, SCN2B, SCRT1, SCRT2, SCUBE1, SDK1, SEMA3F, SEPHS1, SERINC5, SERP2, SFXN4, SFXN5, SH2B2, SH2D3A, SH3PXD2B, SIGLEC15, SIM2, SIX2, SKAP2, SKI, SKIDA1, SLAMF8, SLC12A7, SLC17A9, SLC22A23, SLC25A42, SLC2A1, SLC35F3, SLC38A11, SLC38A2, SLC41A1, SLC45A4, SLC67A2, SLC9C1, SLIT1, SLMAP, SMAD3, SMO, SMU1, SND1, SNED1, SNTG2, SNX25, SNX29, SNX31, SOBP, SOST, SOX13, SOX18, SOX7, SP6, SPAG17, SPATA9, SPEG, SPMAP1, SPOCD1, SPRED2, SPTBN5, SRC, SSC5D, STAB1, STK10, STK25, STK32C, STMN3, SYNGAP1, TACC1, TAF4, TBC1D16, TBC1D8, TBR1, TBX15, TCEA3, TCEANC2, TDRP, TEAD3, TENM2, TET1, TEX26, TFAP2E, TFAP4, THSD4, TINAGL1, TLR5, TMEFF2, TMEM26, TMEM263, TMEM37, TMEM52, TMEM92, TMPRSS12, TNR, TNS1, TNS3, TOX, TP53I13, TP73, TPGS1, TRANK1, TRHR, TRIL, TRIM15, TRIM71, TRIM72, TRIO, TRIP10, TRPM4, TRPV3, TSHZ2, TSKU, TSPAN11, TSPAN15, TSPAN5, TTBK1, TTC12, TTC17, TTC22, TTI1, TTLL11, TTLL7, TVP23A, UBE2D1, UBE2E2, UBE2QL1, UCN, USP10, USP43, USP44, VARS1, VIL1, VIPR2, VRTN, VTI1A, VWA7, WASF2, WFIKKN2, WIPF3, XYLT2, YPEL4, ZBED4, ZBTB16, ZBTB38, ZBTB44, ZDHHC1, ZDHHC23, ZFP64, ZNF202, ZNF236, ZNF324B, ZNF365, ZNF423, ZNF514, ZNF518B, ZNF608, ZNF628, ZNF629, ZNF704, ZNF710, ZNF827, ZSCAN5A
Column: supp_gr.243584.118_Supplemental_Table_S1.xlsx-Significant_probes-UCSC_RefGene_Name
Caption: Supplemental Material

Genes (1364): ABAT, ABCA4, ABCC8, ABCF1, ABCF3, ABCG4, ABHD10, ABHD5, ABTB3, ACACA, ACACB, ACADVL, ACLY, ACOT11, ACOT7, ACOX2, ACSF3, ACTBL2, ACTG1, ACTN1, ACTN3, ACTR3C, ACTRT2, ACVRL1, ADAMTS4, ADAMTSL2, ADD3, ADGRA1, ADGRA2, ADGRB2, ADGRG1, ADGRL1, ADGRL4, ADGRV1, ADIRF, ADO, AEBP1, AFAP1L2, AGAP3, AGPAT2, AHI1, AHNAK, AHRR, AIFM3, AIRE, AKAP13, ALDH1A2, ALDH7A1, ALLC, ALOX12, ALX3, ALX4, AMDHD1, AMOTL1, AMOTL2, ANGPT2, ANK1, ANKDD1A, ANKRD13B, ANKRD33, ANKRD33B, ANKRD39, ANKRD44, ANKRD63, ANKRD9, ANXA2R, AP5Z1, APBA2, APCDD1, APLP2, APOB, ARG2, ARGLU1, ARHGAP18, ARHGAP21, ARHGAP22, ARHGAP23, ARHGEF10L, ARHGEF15, ARHGEF16, ARHGEF19, ARHGEF26, ARHGEF3, ARID5B, ARL2BP, ARL4C, ARRDC2, ARSJ, AS3MT, ASGR2, ASPHD2, ASTN1, ATF3, ATP11A, ATP2A2, ATP6V0A4, ATP6V1H, ATXN2, ATXN7L3, AXIN1, AXIN2, B3GNT7, B4GALNT2, B4GALNT4, B4GALT3, BAHD1, BAIAP2, BAIAP2L2, BANP, BCAR1, BCAR3, BCAS1, BCAT1, BCL9L, BEGAIN, BHLHE41, BHMT, BICD1, BICRA, BIK, BIN1, BIRC2, BLCAP, BMP4, BMPR1A, BMPR1B, BMPR2, BST2, BTBD17, BTBD19, BTG2, BTG3, C10orf90, C12orf75, C17orf58, C1QB, C1QL4, C1QTNF6, C1orf21, C1orf210, C20orf203, C5orf63, CA4, CABCOCO1, CABP4, CACHD1, CACNA1S, CACNA2D1, CACNB3, CACNB4, CADM2, CALCOCO1, CALD1, CAMK1D, CAMTA1, CAPG, CAPN2, CARD10, CARHSP1, CASTOR2, CASZ1, CATSPERQ, CATSPERT, CBFA2T3, CBLC, CBX2, CBX4, CBX8, CCDC127, CCDC136, CCDC184, CCDC33, CCDC8, CCDC85A, CCDC88C, CCDC92, CCDC9B, CCL27, CCN1, CCN4, CCND1, CCND2, CCZ1B, CD164L2, CD1A, CD1D, CD248, CD38, CD3E, CD47, CD81, CD82, CD83, CDC14B, CDC42EP1, CDC42EP4, CDH1, CDH23, CDK18, CDK2AP1, CDK5RAP3, CDKN1C, CDKN2C, CDKN3, CDON, CDR2L, CDX1, CDYL, CECR2, CEP112, CEP126, CEP170B, CERS2, CFAP221, CFAP44, CFAP45, CFAP92, CFB, CFLAR, CHCHD6, CHCT1, CHD4, CHD6, CHD8, CHIT1, CHLSN, CHRD, CHRM1, CHRNB3, CHRND, CHST15, CHST2, CIDEC, CIROZ, CLCF1, CLCNKB, CLDN23, CLDN5, CLDN9, CLEC11A, CLEC14A, CLMB, CLN6, CLXN, CMBL, CMKLR1, CMTM5, CMYA5, CNMD, CNNM2, CNRIP1, CNTNAP1, COG1, COG5, COL11A1, COL13A1, COL23A1, COL24A1, COL2A1, COL4A1, COL6A2, COL9A2, COPS8, CORO6, COX4I1, CPA2, CPE, CPEB1, CPEB3, CPLANE1, CPNE7, CPT1A, CPT1B, CPXM1, CR1L, CR2, CREB5, CREBBP, CRELD2, CRIPTO, CSF3, CSGALNACT1, CSNK1E, CSNK1G3, CTR9, CUL1, CUL9, CUTA, CX3CL1, CXXC5, CYB5D2, CYGB, CYP1B1, CYP26A1, CYP26B1, CYP7B1, DAB1, DAB2IP, DAGLA, DARS1, DBH, DBNDD2, DCHS1, DCN, DCST1, DCUN1D2, DDAH1, DDR1, DEGS2, DES, DGKB, DGKZ, DHX58, DIAPH1, DIXDC1, DLEU7, DLG1, DLX1, DMBX1, DMC1, DMKN, DMTN, DNAH1, DNAH14, DNAJA1, DNAJB8, DNAJC15, DNALI1, DNMT3A, DNMT3L, DOCK9, DOK1, DPF3, DPM2, DPP6, DPY19L1, DPYSL3, DPYSL5, DRD4, DSE, DSP, DTX1, DUSP1, DUSP14, DUSP4, DUSP5, DUSP6, DZIP1, EBF1, EBF2, EBF3, ECEL1, ECHDC1, ECHDC2, ECRG4, EDAR, EDARADD, EFEMP2, EFNA1, EFNB2, EFS, EGFL7, EGLN3, EGR3, EHMT2, EIF2B2, EIF4E3, EIPR1, ELFN1, ELOVL7, EMCN, EMILIN1, ENAH, ENOX1, ENPP2, EPB41L4B, EPHA2, EPHA4, EPHA8, EPHX1, EPM2A, EPOP, ERBB2, ERBB3, ERCC1, ERF, ESM1, ESR1, ESRP2, ESRRG, ETNK1, ETS1, ETV3, ETV5, EVA1A, EVX1, EVX2, EXOC2, EXOSC2, EXTL1, FAAP20, FABP6, FAIM2, FAM107B, FAM110D, FAM133B, FAM163A, FAM169A, FAM171B, FAM187B, FAM20B, FAM219A, FAM221A, FAT2, FBLIM1, FBLN1, FBLN2, FBRSL1, FBXL5, FBXO17, FBXO2, FBXO27, FBXO33, FBXO34, FEZ1, FEZ2, FGD5, FGF18, FGF2, FGF20, FGF5, FGF6, FGFBP1, FGFR1, FGFR3, FGGY, FGR, FHAD1, FIGN, FKBP5, FKBPL, FLNB, FLRT1, FLT1, FLT4, FLVCR2, FLYWCH1, FMNL2, FMO2, FN1, FNDC5, FNIP2, FOXA3, FOXC1, FOXC2, FOXD2, FOXD3, FOXF2, FOXH1, FOXK1, FOXL1, FOXN3, FOXN4, FOXP1, FOXP4, FRAS1, FRY, FSTL1, FSTL3, FUT2, FXYD4, FYN, FZD7, FZD9, G2E3, GABBR1, GADD45B, GALM, GALNT15, GALNT2, GASK1B, GATA2, GATA3, GATA6, GCNT2, GCNT4, GDF11, GDF2, GJA5, GJB6, GJD3, GLI2, GLI3, GLIS1, GLIS2, GLT8D1, GLTPD2, GMPR, GNA11, GNPDA1, GORASP2, GP9, GPR146, GPR153, GPR17, GPR20, GPR75, GPR84, GPRC5A, GPRC5B, GPRIN2, GRB14, GRHL2, GRHL3, GRIN2D, GRIP2, GSE1, GSTA4, GSTM2, GSTP1, GSX1, GTF2IRD1, GUCY2D, GYG1, H1-0, H1-1, HAAO, HAPLN1, HAPSTR1, HASPIN, HCN1, HDAC4, HDAC7, HDAC9, HDDC2, HEG1, HES1, HES5, HEY2, HGF, HHIP, HHIPL1, HILPDA, HIP1, HLA-DPB1, HLCS, HLX, HOATZ, HOXA1, HOXA10, HOXA4, HOXB1, HOXB2, HOXB3, HOXB5, HOXB6, HOXB7, HOXB8, HOXC4, HOXC5, HOXC6, HOXD11, HPCAL4, HPN, HPSE2, HRC, HS3ST1, HS3ST3B1, HS6ST1, HSD17B3, HSPA12A, HSPA2, HSPB9, HYAL2, ICE1, ID1, ID2, ID3, ID4, IER3, IER5, IFFO2, IFITM1, IFITM10, IGDCC3, IGF1R, IGF2BP1, IGF2BP3, IGFBP2, IGFBP4, IGLL1, IKZF1, IL36R, ILDR1, IMPA1, INPP5A, INPP5F, IQSEC1, IRAG1, IRF2BPL, IRX3, ISG15, ISL2, ISLR, ITGA5, ITGB3, ITLN2, ITM2C, ITPKA, ITPKB, ITPKC, ITPRIPL2, IZUMO1, JADE2, JAM3, JARID2, JDP2, JMJD1C, JSRP1, JUP, KALRN, KAT6B, KAZALD1, KCNA3, KCNAB3, KCNC4, KCNF1, KCNH2, KCNIP2, KCNJ4, KCNQ1, KCP, KCTD12, KDM2B, KDM5B, KHDRBS3, KIAA0040, KIAA1614, KIAA2012, KIF12, KIF1C, KIF26A, KIF26B, KIF3C, KIF5C, KIFC3, KIRREL1, KLC2, KLF11, KLF13, KLF15, KLF5, KLF6, KLHDC7B, KLHL21, KMT5B, KRT18, KRT8, KRT81, KRTCAP3, LAMA4, LAMB2, LAPTM4B, LARGE2, LARP1, LDLRAD3, LDLRAD4, LEFTY1, LEFTY2, LEMD2, LEP, LFNG, LGALS8, LGI1, LGI2, LHPP, LHX6, LHX8, LHX9, LIG4, LIMCH1, LIN9, LINGO1, LMNB2, LMO4, LMO7, LMX1B, LNX1, LOC728743, LOXL2, LPGAT1, LPIN3, LPP, LRCH1, LRIG1, LRRC2, LRRC32, LRRC4, LRRC75A, LRRFIP1, LRRK1, LRRN4, LRRN4CL, LTBP3, LTK, LYL1, LYNX1, LYPD1, LYSMD4, MAB21L3, MACF1, MAD1L1, MAFF, MAGEF1, MAGI1, MAMSTR, MAN2A2, MAP3K3, MAP3K7, MAP3K9, MAP4K4, MAPRE2, MARVELD2, MBD6, MBLAC1, MCAM, MCF2L, MCM3, MCOLN3, MDFI, MDFIC, ME1, MECOM, MED9, MEGF6, MEIS2, MEN1, MEOX1, MESP1, MET, METRNL, METTL24, MFAP3, MFSD1, MFSD2B, MGAT5, MGAT5B, MGLL, MGMT, MICAL3, MLF2, MLNR, MLPH, MMP15, MMS19, MN1, MOB2, MON1A, MORF4L1, MOSMO, MPI, MPPED2, MRC2, MRM1, MROH6, MRPL15, MRPL23, MRPL58, MRPS23, MRTFB, MSI2, MSX1, MT1A, MT1B, MTA3, MTSS1, MUC4, MX1, MXD4, MXRA7, MYCL, MYEOV, MYH10, MYO1C, MYO7A, MYOF, MYOM2, MYT1L, MZB1, N4BP1, NARS1, NAV1, NCOA1, NCOR2, NCR2, NDUFS6, NECTIN4, NEK2, NES, NFAM1, NFIA, NFIB, NFIL3, NFIX, NFYB, NGEF, NHLH1, NHLH2, NHSL1, NHSL3, NID1, NIPBL, NKD1, NKX2-5, NKX6-3, NLGN2, NMNAT2, NNAT, NOCT, NODAL, NOTO, NPHP1, NPL, NPM2, NR2F2, NR2F6, NR3C1, NR3C2, NR4A2, NR5A1, NR5A2, NRARP, NRL, NRN1, NRP1, NRP2, NRXN2, NSD1, NSUN7, NT5C3B, NTF3, NTM, NTN1, NTN5, NTNG2, NTRK1, NUB1, NUDT1, NUDT14, NYAP1, OCLN, ODF2L, OLFML2B, ONECUT1, OPCML, OPRL1, OPTC, OR6S1, ORAI2, ORMDL3, OSR1, OTOS, P2RY6, P3H4, PACS2, PADI1, PADI6, PALLD, PAPSS2, PAQR5, PARS2, PAX8, PCDH1, PDE10A, PDE4D, PDE6D, PDE7B, PDE8A, PDE8B, PDGFA, PDGFRA, PDIK1L, PDLIM4, PDS5B, PDXK, PEAK1, PEAR1, PER2, PEX14, PFKFB3, PFN2, PFN3, PGF, PGPEP1L, PHC1, PHF19, PHGDH, PHLDA1, PHLDB1, PHLDB2, PIEZO1, PIEZO2, PIK3CD, PIK3R1, PIMREG, PITPNC1, PITPNM2, PKD2L1, PKHD1L1, PKLR, PKNOX2, PLA2G3, PLBD1, PLCL2, PLEC, PLEKHA2, PLEKHA5, PLEKHA6, PLEKHA7, PLEKHB1, PLEKHG5, PLXNA1, PLXNA4, PLXNB2, PLXNC1, PMAIP1, PMEPA1, PNMA8B, PNMT, POFUT3, POLD4, POLR2B, POMC, POMGNT2, PON1, POU2AF3, POU2F1, POU5F1, POU5F1B, PPM1L, PPP1R11, PPP1R13B, PPP1R14A, PPP1R16B, PPP1R9A, PPP2R5A, PPT2, PPY, PRDM8, PRICKLE1, PRICKLE2, PRKAG2, PRKCH, PRPH2, PRRT1, PRSS36, PRSS56, PRTG, PRX, PRXL2A, PRXL2B, PSD2, PSEN2, PSKH2, PTCH1, PTCRA, PTDSS1, PTGDS, PTGR1, PTGR3, PTGS1, PTK2, PTK7, PTP4A1, PTPN21, PTPN7, PTPRM, PURA, PWWP2A, PYCARD, PYY, QSER1, QTGAL, R3HDM4, RAB11FIP2, RAB3B, RAB4A, RABAC1, RABGAP1L, RADIL, RAI1, RAI14, RALGDS, RAP1GAP, RAP1GAP2, RARA, RARRES2, RASA3, RASD1, RASGEF1A, RASGRP1, RASIP1, RASL11B, RBBP8NL, RBM24, RBPMS2, RCC2, RCL1, RCN1, RCN3, RCOR2, RCSD1, RD3, RELT, REM2, RET, REX1BD, RFTN2, RFX2, RFX8, RGMA, RGS10, RHOB, RIMBP2, RIN3, RIPK1, RIPK4, RIPOR1, RLF, RMI2, RNF112, RNF182, RNF26, RNF39, ROBO1, ROCK2, ROR1, ROR2, RP1L1, RPA1, RPH3AL, RPL22, RPTOR, RRAGC, RRM2, RSAD2, RTKN, RUNX1, RUNX3, RUVBL1, RYBP, S100A3, S100A7, SACK1B, SALL3, SALL4, SAMD9, SAPCD1, SAXO1, SBK3, SCAND3, SCHIP1, SCN2A, SCN2B, SCN4B, SCOC, SCP2, SCRT1, SDK1, SEC22A, SEC22B, SELENON, SEMA6A, SEPHS1, SERINC5, SERP2, SERTM1, SETBP1, SEZ6, SFMBT2, SFTPD, SFXN4, SFXN5, SH3BP2, SH3BP5, SH3PXD2B, SHROOM3, SIGLEC15, SIL1, SIM2, SINHCAF, SIX1, SIX2, SIX3, SKAP1, SKAP2, SKI, SKIDA1, SLAMF8, SLC12A7, SLC17A9, SLC1A3, SLC22A11, SLC22A23, SLC25A42, SLC27A3, SLC2A1, SLC37A2, SLC38A11, SLC38A2, SLC39A14, SLC3A1, SLC41A1, SLC45A1, SLC45A4, SLC4A8, SLC67A2, SLC6A4, SLC6A6, SLC7A8, SLC9C1, SLCO3A1, SLF2, SLMAP, SMAD3, SMIM12, SMIM24, SMO, SMYD2, SNAI1, SNAI3, SNED1, SNTG2, SNX21, SNX25, SNX29, SNX31, SNX7, SOAT2, SOBP, SOST, SOX13, SOX17, SOX18, SOX4, SOX5, SOX6, SP3, SP4, SP6, SPAG1, SPAG17, SPAG6, SPATA9, SPEG, SPEN, SPINT1, SPMAP1, SPOCD1, SPRED1, SPRED2, SPRY4, SPTB, SPTBN2, SPTBN5, SQSTM1, SRC, SRRM3, SRXN1, SSBP3, SSC5D, SSH1, SSR3, ST3GAL4, ST6GAL1, ST8SIA4, STAB1, STEAP2, STIM2, STK10, STK25, STK32C, STMN3, STRA6, SUGCT, SYNGAP1, SYT8, TAC4, TACC1, TAF4, TAFA4, TAOK2, TARBP1, TBC1D16, TBC1D8, TBR1, TBX1, TBX15, TBX2, TBX20, TBX21, TBX3, TCEA2, TCEA3, TCF4, TCF7, TCF7L1, TCF7L2, TCP11, TCP11L1, TDRP, TEAD3, TET1, TEX26, TEX29, TFAP2E, TFAP4, TGFA, TGFB1I1, TGFBR2, THAP12, THRB, THSD4, TIAM2, TIFAB, TIMP4, TINAGL1, TJP1, TLE3, TLE6, TLR5, TMCC1, TMCC3, TMEFF2, TMEM100, TMEM135, TMEM178A, TMEM181, TMEM200B, TMEM204, TMEM213, TMEM26, TMEM37, TMEM52, TMEM72, TMEM92, TMPRSS12, TNIK, TNS1, TNS3, TOR4A, TOX, TOX2, TP53I13, TP73, TPD52L1, TPPP3, TRAF3IP2, TRAM1L1, TRANK1, TRHR, TRIB2, TRIM15, TRIM2, TRIM29, TRIM33, TRIM71, TRIM72, TRIO, TRIP10, TRPM4, TRPV3, TSEN2, TSKU, TSPAN11, TSPAN15, TSPAN18, TSPAN4, TSPAN5, TSPYL5, TTBK1, TTC12, TTC17, TTL, TTLL7, TTYH1, TTYH3, TUT4, TVP23A, UACA, UBAP1L, UBE2D1, UBE2E2, UBE2QL1, UCN, ULK2, UNCX, UPB1, UPP1, UQCC4, USP10, USP3, USP43, USP44, UTS2B, VARS1, VAX1, VEPH1, VIL1, VRTN, VXN, WAPL, WASF2, WFIKKN2, WIPF3, WLS, WNT2B, WNT5B, WNT6, WSB1, WT1, WWC1, XYLT2, YAP1, YPEL4, ZBED4, ZBTB16, ZBTB18, ZBTB20, ZBTB38, ZBTB44, ZC2HC1C, ZDHHC14, ZDHHC23, ZFAND3, ZFHX3, ZFP36L1, ZFP36L2, ZFP64, ZFR, ZIC2, ZMYND11, ZMYND15, ZNF202, ZNF236, ZNF239, ZNF32, ZNF324B, ZNF365, ZNF366, ZNF423, ZNF496, ZNF512B, ZNF514, ZNF518B, ZNF532, ZNF608, ZNF621, ZNF628, ZNF629, ZNF710, ZNF827, ZPLD1, ZSCAN5A
Column: supp_gr.243584.118_Supplemental_Table_S1.xlsx-Significant_probes-Closest_TSS_gene_name
Caption: Supplemental Material

Paper: PMC6633263
